Paper: PMC11893517
Source: Rummagene, which extracts columns of genes from supplementary tables. Genes are given as human symbols even where the study used another organism, and not in the table's order.

Column: PD-45-276.nxml-TABLE_1-Gene
Genes (9): PUM1, ANKRD11, CUL3, SCN8A, TSC2, KAT6A, ADNP, WAC, SETD1A

Column: PD-45-276.nxml-TABLE_2-Gene
Genes (12): ENG, ACVRL1, PAH, SOS1, FBN1, TSHR, CACNA1F, COL4A1, COL11A1, HARS1, EXT2, NPR2

Column: PD-45-276.nxml-TABLE_3-Gene
Genes (7): CHD4, ACTB, DDX6, EFNB1, KDM3B, SCN1A, PTPN23
